Paper: PMC6327518
Source: Rummagene, which extracts columns of genes from supplementary tables. Genes are given as human symbols even where the study used another organism, and not in the table's order.

Column: 40246_2018_186_MOESM4_ESM.xlsx-music2_smgs-Table_S4_Significantly_mutated_gene_test_by_MuSiC2
Caption: analysis was conducted using MutSig and MuSiC2. TP53 (376.9 mutations per Mbp, FDR < 10−1**4**)  Table S4. Significantly mutated gene test by MuSiC2. TP53 and FANCC were shown to have the highest number of mutations per Million base pair (Muts pMbp). (XLSX 12 kb)
Genes (33): BRCA1 POLE RAD51C PMS1 RAD51D POLD1 APC EPCAM BMPR1A PTEN TP53 CDH1 BRIP1 MSH6 NBN ATM GREM1 MRE11 PMS2 MSH2 BARD1 MUTYH SMAD4 NF1 RPS20 STK11 CDKN2A CHEK2 MLH1 PALB2 BRCA2 FANCC RAD50

Column: 40246_2018_186_MOESM3_ESM.xlsx-driverGene_result_sig_genes-Table_S3_Driver_gene_analysis_by_MutSig
Caption: Driver gene analysis was conducted using MutSig and MuSiC2. TP5**3**  Table S3. Driver gene analysis by MutSig. The two genes with q value < 10−3 (TP53 and FANCC, highlighted in yellow) were considered significantly mutated. (XLSX 10 kb)
Genes (32): MLH1 GREM1 PTEN PALB2 POLD1 EPCAM BMPR1A NF1 CHEK2 MSH2 POLE MSH6 RPS20 BRCA1 APC CDKN2A BARD1 MRE11 RAD50 SMAD4 BRCA2 NBN STK11 CDH1 PMS2 PMS1 TP53 MUTYH BRIP1 RAD51C FANCC ATM

Column: 40246_2018_186_MOESM2_ESM.xlsx-Sheet1-Unnamed_8
Caption: 1: Table S1, a total of 39 germline deleterious/likely deleterious mutations were detected in **2**  Table S2. Pathogenic and likely pathogenic mutations identified in the studied cohort. Annotations and classifications of each variant are provided as separated columns. (XLSX 13 kb)
Genes (17): MSH2 ATM NF1 BRCA2 BMPR1A NBN PMS1 POLE BRIP1 RAD50 BRCA1 PALB2 FANCC CHEK2 TP53 MLH1 MSH6
